Source: Rummagene, which extracts columns of genes from supplementary tables. Genes are given as human symbols even where the study used another organism, and not in the table's order.

Genes (1370): ABHD3, FGFR2, CNTNAP3, CDK17, BRD4, TRIM71, EYS, UGT2B7, HPCAL1, JADE1, BBS2, RRM2, AHNAK, WNT9A, L1TD1, PGCKA1, OR2T1, ISM1, USP26, NUP133, F5, KCNH4, CDK5RAP3, FLG, WDCP, MRTFA, COL4A2, ENPP3, CMYA5, CTTNBP2, DDR2, RHBDF2, PRKCG, CHST6, KIR3DL3, RRN3, GATA5, HIVEP3, MED12, FBXL15, HGSNAT, UBR3, ZBTB22, HCN1, FAT3, UGT3A1, TERF2IP, TGFBI, RASGEF1A, TMEM132C, PASK, ATP7B, CKAP4, SPTBN4, TNFRSF10D, TMEM200C, CDH22, ADGRG6, RCN1, GRIN2C, TAF5, PTPRQ, YTHDC1, LRRC69, LIM2, ZNF397, LRR1, RPAP2, PLD3, AAK1, MDFIC2, SIRT7, FBXL18, DNM2, OBSCN, N4BP1, POLM, AEBP1, SCN1A, WSCD1, BMS1, LILRA2, PPP5C, KRT35, BMPR2, DNAH6, NDUFB11, DNASE2, AQP12B, METRN, ARHGEF11, PDCD5, CARMIL3, ARHGEF18, USH1C, OSBPL6, ABCA12, SYDE2, AQP6, FRYL, RAP1GAP, WTIP, SPANXN3, AIRE, DENR, TDRD6, TLR7, ZMAT3, GRK7, FRMPD3, ADGRE1, SCN9A, PTX3, TMEM131L, RASIP1, ASB16, DAB2IP, IL31RA, APC2, CABP1, ADGRA1, SOX18, ARFGEF3, PREX1, CD163, PPFIA3, TRH, CNTN1, PINK1, VGF, COQ8A, SEL1L, H1-10, UTP23, WNT5B, CCDC166, ITPR2, KRTAP5-2, DLK1, DMD, TEPSIN, PER3, IL37, DMRT1, ARRDC1, CCDC146, DPEP1, ZNF605, ZNF865, ZBTB7B, SASH1, G2E3, MCM2, NR1I2, SRCIN1, HEATR1, EVPL, ADARB2, ZKSCAN2, INSR, SSTR5, KTN1, VPS8, GAPVD1, SSC4D, ARHGEF12, ARHGEF6, TG, HIVEP1, FCMR, SVEP1, PFKFB3, BAHCC1, WDR62, COA6, ZNF33A, H3-7, TLR9, MYOM3, BRME1, ZAN, CYP2C9, TRIL, LAMB3, SIM2, FAM149B1, CTDSPL2, ATP11C, GTF2E1, POTEH, CDH1, DIAPH2, AK9, ENTHD1, ALDH1A3, LRTM3, TDRD5, LARP1, ASPSCR1, HMCN2, KCNK9, ZNF839, EDA, INAFM2, CCDC182, GUCA1C, PRAME, UBE4B, PRPF18, PTPRD, CBX6, TARS2, MTMR11, TCEANC, PGPEP1L, NOTCH1, UTP18, PLXNB1, INTS3, ADGB, LRP4, EXOSC6, CTDP1, MSN, ZNF765, NKX2-6, TMEM176A, RABEP1, GSDMA, XPO6, GOLGA2, CALY, CCDC125, CACNA1I, PCSK5, ATP10B, POM121L2, PTPRN, SUPT5H, NLRP7, ZNF850, YLPM1, TFE3, PAXBP1, ANKRD36B, NYAP2, SLC27A6, INTS5, DNMT3A, TMEM31, SRRD, PLEC, CAPN14, REG4, MYB, NLRP13, RUBCN, FBXO46, XIRP2, PDZD2, BRSK1, CHADL, SMC1B, ABCA8, HDC, CUL5, LILRB1, ARHGEF39, ACSS1, RBM42, ADGRD2, CRYBA2, EPS8L2, MSANTD4, DESI1, ZFHX4, AMN, KLF15, CIROZ, PRR12, PDE4D, POU5F1, RBM15B, KCNH6, GPR107, BACH1, IGFBPL1, DCC, TTLL10, MXRA5, SLC27A5, LUZP1, FAM47C, UNCX, VARS1, FGD5, EPN1, TRRAP, ITGA7, PDZD4, NTRK1, SBF2, RBM38, COPS7B, GPR15, PLCL2, MED21, RGS1, KCTD12, AMH, CACNA1A, GLG1, DUSP2, MED12L, HES4, SMG6, CCDC27, CACNA2D4, UPK3BL1, GRM5, FAM219A, SLC17A9, CELSR1, DLGAP2, SLIT2, ANK2, GRTP1, MYH7, RYR1, STRN4, CACNA1H, RELB, SLC35H1, LUC7L, NECAB3, DPY19L1, ADGRG3, LIAT1, NPBWR2, ZNF185, IRAG2, PANK2, EBP, EMP2, DLG3, DCSTAMP, SMAD9, EIF5B, PPP6R2, AFDN, IGFL2, C16orf96, ITSN1, RTF1, ZNF559-ZNF177, TMPRSS6, KIAA0825, TRIO, MDH1B, KREMEN2, CRISP3, PNPLA2, TPRN, ANKS1A, C5orf34, FNDC1, SHISA7, TTLL3, NEDD4L, SIGLEC6, FYN, EPG5, GRIN3B, XPNPEP3, LDLR, RRP15, ABCG8, CALML3, ZSWIM3, ASCL5, ADPRS, JUND, SPOP, NDUFA11, SLC18A3, UNC5B, DCUN1D2, LRRC8E, GIPR, TGM7, PKN1, CLIP1, SHISAL1, RIN3, MMACHC, ZNF800, GAPDH, GTPBP6, NEB, FANCE, FAM221A, GP1BA, IZUMO1, GPR61, CAPS2, CCDC160, ACACA, MGAT5, FANCI, ZNF219, DNAJC30, ZNF404, HCN4, GLI3, PMS2, NEXMIF, SYN1, SLC25A23, TRIM10, IGHMBP2, PRAMEF14, MAF, RBBP8NL, RILPL1, APOBEC4, KCNB1, CAND2, BDKRB1, C2orf81, NKX1-2, JKAMP, TAF1, CTCF, SVIL, RIN1, NCCRP1, EIF2B4, ACTRT1, POLE, CFAP100, PLXNA1, MYO18B, CPT1C, FGFR3, TICRR, LRRC70, TRMT1, SYTL4, NNT, NCOA6, DGKK, NBPF9, CTTN, CEBPA, TOM1L2, TRPM4, CPN1, CEP164, IL4I1, TRIM3, FAM227B, NAV1, SLC6A18, USP6NL, EMILIN1, LDHA, RPL3, OR11H4, ZNF548, IWS1, ARID1B, TCL1A, CRLF1, SLC6A11, PCDHA5, CACNA1B, C1QL2, PCDHB8, BOD1L1, SHANK3, CSPG4, MIXL1, TARBP1, LENG1, KCNT2, ERCC3, BLTP3B, MARK4, PITPNM3, OGA, GABRB3, TTBK1, PIK3CA, CHD1, SAP30, PTEN, GGA1, MYO7B, ZNF570, RGS21, USP24, BDKRB2, DCAF4L2, KIRREL3, VAMP8, CDH9, FAM53C, IQCN, CEP290, DNAJC13, MYCL, CDT1, TRPV2, RPS15A, TBX21, FAM110A, LARP6, KCNG1, TBX19, MUC5AC, ANKFN1, TFRC, CCDC107, FFAR1, MYRF, ALPI, EFCAB6, SP8, FBXO45, KIF2B, HIVEP2, HERC2, NPIPB6, FKBP5, TBCD, OPN1SW, PIGG, DDIT4L, ZNF707, KIAA1549, CDH2, HOXB2, FILIP1, USP2, PLCXD3, ALDH1B1, CDC42EP5, GRID2IP, LONRF1, MTMR8, KIF3B, KIAA0408, MBD5, VWA1, PADI6, PCED1B, AMFR, AP4S1, NLRC3, LEFTY2, DRD4, DNAH14, INTS6, BIN1, PLK3, B4GAT1, GRM8, SFI1, SLC30A8, OR5H1, MUC5B, MCUR1, KRT9, HAUS5, TRIM2, LRRC32, SEC16B, RBMXL3, DBT, NIP7, NPHS1, RNF208, UBIAD1, BMPR1A, RFX7, ZNF560, ZNF91, TMEM177, GDF11, OR5B12, CCR10, PNMA5, DNM3, MIGA2, SKIDA1, MGAT4B, WDFY4, ZNF516, PTPN1, PROZ, AMTN, IGSF9, CP, NEFH, NOTCH3, DZANK1, CYLC2, USH2A, DAGLB, PDYN, PKDREJ, MYH13, MAGEB6B, ZNF416, IRF2BPL, ALPL, FCGBP, MBTPS2, MAP4K1, CNIH2, ORC4, CFAP96, ZSWIM4, SORBS1, ARFGAP2, NLRC5, ECE1, ODAD1, CDKAL1, KATNB1, CERS1, DNAAF1, TMEM74, CDK5R2, MANEAL, PPFIA4, SLC9A9, MUCL3, AKAP4, PIM1, MUC3A, TTF2, BCAR1, WDR97, SLC67A1, SAP30BP, EIF2D, TF, DUS3L, KLF16, RBBP9, TNFRSF18, NUDT16L1, SLC25A45, LRRC59, SRPK3, SLC2A4RG, OR6B2, RBM46, UBE3C, LAS1L, GATC, PDGFD, HDAC5, SLC9C1, ADGRB2, FBLN2, PEAK1, BMPR1B, NOL4L, GRM6, USP44, MX2, PRAMEF33, ADAM20, ZNF90, PRODH2, SCRIB, PDSS1, TACR2, PPP1R9B, SEMA5B, ZNF579, CSMD3, TBK1, SULT6B1, ANKRD52, RAB3GAP2, ZDBF2, LTBP3, GARIN4, CHRNA7, TMEM8B, GPATCH8, KLHDC7B, TECTA, ZMYM4, LPAR5, SHANK1, C2CD4C, ABT1, NLRP9, AKAP9, LMX1A, BRINP1, MYO5C, TP63, FGF22, EGLN1, ZNF687, CASS4, BMP8A, TRAPPC9, C2CD4D, NUDT19, IVL, CD80, PLD6, VWC2, COG7, ARSB, LILRB4, SEC16A, IP6K3, FLT3, CDH5, VASH1, GRIK4, DHRS11, ZNF737, KPNA6, OR6N1, ADCY5, CCDC33, KMT2D, INO80E, NRXN2, ZNF777, NCOR1, FSCB, AOC3, MROH1, TJP1, TP53, CACNA1C, CCDC144A, MOXD1, ANTXR1, CTAG2, ABCC12, CFAP298, RYR3, PARP2, GATA6, ZFP69B, PHKA1, STAU2, IFIT3, FRMD8, CCDC88C, FYB2, ITGAV, HAVCR2, POLR3A, SPRR5, COL24A1, RPS6KA2, MUC16, OR2G6, WEE1, RILP, DPYD, CMTR2, CAPN15, FRMD7, SOBP, IGLON5, ZNF585B, EPHA5, CCDC85C, MID1, GRIA4, MYBPC2, HAPLN4, STARD9, FREM3, MUC6, CNTN6, RIF1, PANX2, DENND4B, OR3A3, HDAC9, DHX37, ITSN2, LAMA5, NGRN, ANKS4B, KLHL18, PPP4R1, GRIPAP1, BRD1, CREG1, SPNS1, MARCO, CATSPERE, TPBG, PCDH19, PREP, ADAMTS1, MACO1, TNK2, MED13L, BSN, TCOF1, PFKFB1, SHOX2, FCAMR, THUMPD2, KAT2A, MFHAS1, C21orf58, KLHL20, CHKA, ANKMY1, MMP21, TRUB2, USP7, CNGA1, NCF1, BAP1, LAMA4, KRT75, BYSL, GOLGA6L2, KNDC1, MSTO1, SPTB, ST8SIA1, ADAMTS4, SBNO2, UBR5, FBXO28, IL16, OR2L13, OPLAH, STK11IP, SIRT3, BICRA, SPAG17, ILDR1, SUCO, BRI3, IKBKE, OR2B6, SPRR2B, STAB2, PFKFB4, CXADR, PIK3CD, CHID1, CETP, SORCS3, ZNF831, HAND2, COL12A1, APOF, FHL1, LPAR6, FMNL1, GIGYF1, SLC22A6, FLVCR1, EPPK1, OR56A1, ENTREP2, JAK3, ZFHX3, RNF213, AIMP1, OR4S2, TRPV6, GRM3, ABCB1, GMCL1, ELP1, RNF17, ZNRF2, TSLIG1, CBR3, EEF2, CADPS, NUP160, TLE2, RNF8, PCLO, ANKRD13B, EMC10, ADCY10, MARVELD3, APBA3, ANKRD33B, ATXN2L, IQCJ-SCHIP1, TBC1D26, KCNG4, CD200R1, ZNF610, PLEKHG2, HOXC12, RASSF5, UBR4, XIRP1, KANK4, PDZK1IP1, KRTAP16-1, C5AR1, HTR3D, SLC7A5, SLC60A1, BAIAP3, GRIK5, VSIG8, DMWD, ADAP1, DDX51, PIK3C3, CEP170B, RAB8B, SIM1, PLCH1, SYNE2, GUCY1B1, RET, FGD6, CXXC4, TCHH, INTS1, CEBPD, MYO1G, GYG2, PCDHA6, TGM6, CYP2A13, CREB3L1, SNTB2, CASP8AP2, EBF3, RNF212, PIGR, PKHD1, NAT14, USP13, FGF6, NRBP2, NIPAL4, USP54, PRUNE2, SLC39A3, ABCA7, IL40, ABCA1, FGFBP3, LLGL1, NPAS4, IQGAP3, FBXL7, CCDC187, SSC5D, PIEZO2, LIG1, RPS2, SH3PXD2A, PAFAH2, SAMD7, DHX30, RAD54B, SEZ6L2, CDH17, KIR2DL4, AHCYL2, SERTM1, GFI1, CDH10, NLRP5, KCNQ1, PHLDA1, RHOBTB3, PLOD1, MAZ, GPR55, ZNF735, GPR85, ONECUT3, ABCA9, UHRF2, AMPH, PDE6C, KLHL33, MINPP1, ADRA2B, FIGNL2, GSK3A, PRSS22, FAM47B, ARSH, GTF3C1, TMF1, MINDY4, TUSC3, RCOR3, EVC2, ECEL1, MYCBPAP, DNASE1L2, MEGF11, SPATA16, AGAP3, TSEN54, APOE, SLC45A2, CAPN13, COL4A4, SLC25A18, AKR1C3, SLC4A3, LILRA6, MRC1, GLTPD2, DUXB, PER1, SPATA6L, ARPC1A, TMBIM4, GFOD2, ATP8A2, ITGB1, BAIAP2, YME1L1, PIBF1, ATXN2, OTOG, RADIL, PPP1R2C, CHGA, PNPLA7, POLR1B, B4GALNT4, SMTNL2, PAX1, CACNA1E, H4C11, BPIFB6, GPAT4, KIF21A, DENND4A, HUWE1, ZNF488, ADGRB3, ZNF609, MYCN, MEF2A, TMEM221, VMAC, PPP1R14B, SEMA4F, NF2, OXR1, CLCC1, VWDE, RHPN1, OR9G4, FIGN, ABCC8, ETFBKMT, VPS51, MCM3AP, PASD1, ZSCAN29, ZBTB12, FASTKD4, ARHGEF19, SCAI, ZDHHC11, WIZ, C10orf71, C2orf78, RPS16, GPT, CHERP, BPTF, TPD52L3, DPP3, CHAC1, SLC38A2, ELOVL5, EIF4A1, CUL2, XPC, B4GALNT3, GOLIM4, IBA57, TONSL, NUDT5, CENPE, DMKN, USP17L7, OR7G2, BCL6, RRAS, SEMA5A, CSNK1E, SLC35E1, FBXO27, OSBP, GAPT, IL32, GNPAT, PIK3C2A, GAS2L1, ASTL, IZUMO2, MYH4, RANBP9, CNTN3, ECHDC3, NCOA3, TYROBP, ZNF324, DNAH8, TFB2M, HMSD, ZNF784, STXBP5L, MAMDC4, WDR1, SYT14, MAP3K4, ZNF675, EIF4G1, OR11L1, PLD1, TMEM191C, GCOM1, ANKRD30A, FASTKD2, ZBED5, SPO11, OR7G1, PAK3, KCNT1, CABLES2, PPIAL4G, TRPA1, TMEM53, KLC3, TRAPPC12, COIL, EN2, SLC2A1, EEF2K, PREX2, SLC6A5, AKNA, PLXNA3, GJE1, TMOD3, SLC5A4, ABCB4, ZNF878, RBM12, FLNA, MRPL17, ADAM11, SH2B1, NARS2, SMIM32, TASOR2, LRP11, NCOA7, KIF13B, SHANK2, RANBP1, COL5A1, SNX3, IL7R, PRDM13, GMDS, IPO9, DSCAML1, FAT2, ZNF142, PPFIBP2, CAPG, JAM3, THEMIS2, SAGE1, HRH1, EPHB3, MARCKS, C2, QSER1, SORCS2, TUBAL3, ADAMTSL1, CHTF18, HS3ST6, SEC24A, IGDCC4, INSRR, SLC6A3, AHCTF1, SYNJ2, DNAH9, TAB1, FBXO8, SCN5A, MED16, MOV10, ZNF526, NPTXR, PRKCZ, GSTA1, ACYP2, FMN2, COL22A1, FCRL5, CERT1, ITPKB, MRGPRX2, SENP3, MKS1, OLFM1, SCO2, KLHL23, ALDH9A1, TMEM143, PLEKHG1, P4HA3, DLGAP1, RASGRF1, NPL, NFKBIZ, HRNR, TTC39A, CNGB3, DRC1, HERC1, TENM4, KPNA3, SLC27A4, KIAA2013, IER5L, WT1, BNC2, TTN, GARRE1, NKD2, SLC44A5, SRF, MMRN2, MAOA, VSX1, TSPAN10, DMRT2, CHRD, ALMS1, GON4L, LY96, BAZ2B, SACK1H, STAG3, INSM2, WFDC8, GAB1, OR2J3, DGKH, ASTN2, NINL, GJB6, APBB2, CLEC16A, WIPF1, SPHK2, TFCP2L1, CUX2, CYP46A1, SPINT1, TMEM132A, NEO1, HDHD5, KLHL24, MAP3K12, MGA, SPEG, NRG2, TRPS1, HAND1, MRNIP, MED26, MATN2, TK2, PPRC1, ANKRD31, SERPINC1, NPHS2, BRCA2, DBP, CMTM1, LGSN, SCN4A, OR9Q2, C10orf90, PEX6, PGAM1, TULP1, DNAAF3, COL4A1, CSPG5, RO60, CRH, IQANK1, PRR14L, CDKN1B, TFIP11, CISD3, EMC9, HIP1, ADAM29, MYD88, POLR1A, SLC35B3, ATAT1, KATNIP, SLC38A10, PLEKHB2, TIMELESS, STK33, NEBL, CHST4, PUS7L, NECTIN2, C1QL1, HLA-DRB5, TRAF6, SUSD4, ANAPC1, MTCL3, ZDHHC14, EPHA4, STAT5A, ZNF391, SLC35F6, FAM234B, RUNX2, ASH1L, RPRD2, NLGN2, TMEM184B, PLCH2, TNFSF12-TNFSF13, SEMA3B, CAPN6, EPB41L3, XPA, SERTAD4, TOM1, PCNX2, MTUS2, FASN
Column: 13073_2025_1576_MOESM3_ESM.xlsx-CavemanCoding-VD_GENE

Genes (6): MYD88, CDH1, PIK3CA, PTEN, NOTCH1, TP53
Column: 13073_2025_1576_MOESM3_ESM.xlsx-CavemanDrivers-VD_GENE; 13073_2025_1576_MOESM3_ESM.xlsx-CavemanDrivers-VW_GENE

Genes (1157): PDS5A, SRGAP2, DMD, FAM156A, KHNYN, SNTB2, EDA, RHPN2, ENTREP1, COL8A1, TRPS1, TM9SF1, HSPBAP1, TECPR2, CPT1A, TRIM44, KAT7, PSEN2, VWA7, ZNRF2, MAGT1, CPNE4, KIAA2013, PITPNC1, MKNK2, LINGO2, UGT8, SHANK2, BAZ2B, SLC17A3, CD28, GATAD2A, HBS1L, ANKUB1, ADARB2, TAOK3, SAMD4A, CNTN6, SPTA1, NIBAN2, GPR157, BAZ1A, NPTN, KCNA2, CSMD3, FGGY, EIF4EBP1, IL1RAPL1, DUS3L, SLC25A21, ZNF333, IGSF11, CNTNAP2, CFAP92, GRIP1, PSG8, UBA2, SPTAN1, VPS41, TTC6, TOP1MT, CHCHD3, GALNT11, ARHGAP44, RARA, UBL3, EXD2, ZNF599, FANK1, LAMA4, ADGRL1, RAD51B, ATP6V0A4, PRDM15, PRDM14, HSPE1-MOB4, ARID1B, XRRA1, TMEM204, TSHZ3, INPP4B, ENDOV, ZNF208, RIN3, RBM14, SIGLEC9, SLC43A2, NUDT3, ANO10, SPATC1, PLCH1, GPR39, TET3, PARP6, FBXO17, SHROOM4, RIOX2, RAD51C, RIT2, SH3PXD2A, GPRC5B, HIVEP1, HLA-DQA1, LRP5, SMTN, CCDC192, SAMD12, DEPTOR, TXNRD3, TOGARAM2, SLC1A2, CA10, LMCD1, CAP2, C9, STAT5B, NIPBL, MYH9, MAN1A2, MIA2, TACR1, TERT, TPPP, LATS2, MAP2K2, SDF2, SRGAP1, SIMC1, RYR2, NCKAP5, RCSD1, PRDM16, SULT1C3, DIO2, FYN, TTC33, PCDH9, CENPC, PACS1, GALNT9, UBXN2A, STARD6, MAPK11, ZMYND8, NWD1, ST14, RDH12, CSF1, ZFHX4, ZBTB35, DLST, ZNF774, TSNARE1, GPATCH2, BIRC3, SETD5, CFAP20DC, NEK11, NUP153, SOCS5, PLD1, RASAL3, PDE9A, PHIP, DHX16, CDH13, CDKAL1, SENP6, NAV2, GLIS2, PPP2R5A, NF1, ARHGAP21, LAMA3, TC2N, EFHC2, FHIT, MFSD8, TMPRSS11A, GAK, TMEM230, KCTD16, SMG1, CAT, KALRN, RERE, SPAG16, UVRAG, DTD1, KAT8, CPLANE1, ABHD12B, MREG, MYOCOS, ADAMTS14, DCC, TTC28, ZNF407, RAI14, ING5, COL19A1, MUC4, CCDC57, NFIB, CDH9, RBM47, CALR3, IL1RAPL2, TEC, TENT4B, AVEN, VTCN1, EDRF1, PIAS2, ITGA6, ZNF263, NOC3L, CABIN1, SENP1, TTC17, NKAIN3, TRIM54, RPL23A, ACVR1B, ZNF438, NBDY, ZNF536, RICTOR, PGRMC2, MX1, KMT2C, PHC3, PLA2G4E, SDHA, ZC3HAV1, CLYBL, ERGIC3, USH2A, ABAT, PHF23, NHLH1, CARHSP1, SYNJ2BP-COX16, TMX1, ZFHX2, CPQ, CSPP1, IQCJ, TPX2, PNPLA7, SKAP2, CALCB, SLC22A25, SERPINA5, OXCT1, CTXND2, PLXND1, SYNE2, ANKRD30A, TK2, TMCO1, CENPP, CCR3, NFIA, MAP4, YARS1, FTO, TRIO, CSNK1E, ACBD5, CACNB4, LOXHD1, DPYSL5, WWC1, GPC6, AKAP13, INA, SULF1, FAM53B, SSPN, SEMA3A, NOL4L, MIPOL1, NCK2, HACL2, LTO1, LTBP1, PIWIL3, CSGALNACT1, SANBR, SPAM1, HNRNPA2B1, ADGRG4, GXYLT2, KCNQ1, SZT2, C1orf116, SSBP2, FCHSD2, IKBKB, ORC1, POU2AF1, MSL1, TTC1, EPS15, ARHGEF18, PFKFB1, GALNT13, GATA2, ZDHHC21, ABHD12, RCOR3, PTPRN2, UBAP2L, ZNF714, MBIP, GABRG1, COL4A1, IMMP2L, COL3A1, EFCAB6, ADAM2, ERC2, KCNIP1, ABR, SH3YL1, ATG13, CSMD1, MSRA, EP300, CUBN, PISD, RBMS3, IL6ST, GPR78, KIF18A, NRG3, TMCC1, KIAA1328, LRRN2, MORF4L1, CUX1, TEX36, VCL, KDM4B, ELF1, ASTN2, SEMA7A, ISG20L2, CNIH1, LINC02210-CRHR1, TCERG1, PLCG2, DEDD2, ENTPD1, TATDN2, C1orf105, UNK, NSMCE2, ANTXR1, ANKS1B, PCNX2, USP15, TMEM108, AFDN, PTPRO, ZNF578, C10orf90, EIF2S3, ZHX2, CYP2C8, PCDH15, EYA2, DLG2, USP14, ASCC3, HEATR4, HCN4, TMEM117, AUTS2, IKZF3, MROH1, DUOX2, ATAD2, ARMC6, SLCO2B1, TAF4, PTK2, WWOX, OTOF, TYW1, CTBP2, SF1, ARIH1, ME3, OGA, XRCC4, DDX3X, HS3ST4, PPP2R3C, AHNAK, NQO1, MLLT3, STAC, SLC7A14, PXDN, C8orf76, OPCML, PRKCA, CARMIL1, AGO3, P2RY6, SORCS3, RBFOX1, STRN, UBR5, CNTN1, TTC7A, UCHL5, GABRG3, KIF1A, RFC4, COL4A6, INPP4A, APBB2, RIMS2, ADAM18, TENM3, ZBTB44, TRIP12, ESR2, SH3TC1, STX3, MAPK15, IRF2, ZNRF1, KIF13A, PLCXD2, TACC1, GPT2, CUL2, MPP7, TMEM181, POLA2, SLC20A2, UPP2, DCAF15, VGLL4, COPG2, CD44, KHDRBS2, XRN2, RSPO4, INPP5B, SMYD3, CFB, KDM1B, CLMP, ELAPOR1, BTBD9, KCNH5, ZNF689, TSPAN9, SHROOM3, KCNAB1, SEC24B, ANKRD11, PRRC2A, ADAMTS17, UCMA, LRRC4C, UHMK1, JADE3, LRRC7, RSPRY1, TAFA2, PRKG1, DHRS7B, ATP1B1, ILDR1, CTSC, SLC7A2, ESM1, DAAM2, PAMR1, SCPEP1, RIMS1, CASKIN1, FAM135B, PPP1R14C, GPD2, GSDMC, FBXW7, GOSR1, SIM2, COL22A1, NUDCD1, FBN1, IPO9, CECR2, CSTF3, PEPD, SCNN1B, ROCK2, HDAC9, ZIC3, RIPOR2, ACBD6, NTRK2, SFMBT2, TBC1D19, PELI2, HSPA14, SESTD1, PRKAR1B, ABHD3, SLFN12L, RTN4IP1, SNTG2, ANKRD55, REM2, TTC39C, NRXN3, TMPRSS2, FGF12, SUMF1, SHB, PCLO, DLG1, TPD52, ADAMTSL1, SNX29, C18orf54, FANCM, DGLUCY, RGS3, NCALD, POGZ, LUZP1, CCDC7, BTBD2, PCDH7, EVC, CNR2, RIMKLA, CSNK1G2, WNK3, OTOG, FKBP5, EIF2B4, ST7L, RASGRF2, MAPKAP1, MYO7A, GAL, DIPK1A, MPP1, PPP1CA, CRYZ, TRIQK, PARVB, USP6NL, CSPG4, HPRT1, TBC1D1, HEXA, WDR89, CAB39, ABRAXAS2, LRFN5, KCNQ3, MARK1, EHF, IGF2R, CELF1, FBN3, HEATR5A, SH2D4B, FAM3C, PPFIBP2, RAP1A, RYR3, ATE1, CEP170B, ALS2, SPATC1L, DCDC2, AQP11, FYB1, POU2AF2, NHSL1, TSPAN1, RFT1, TMEM182, GPR107, USP13, EPM2A, ANO2, ARHGEF38, SOX5, PPM1H, ZNF337, MLIP, ATL1, ST7, CTNND2, FARP1, ZNF445, PPP1R9A, AMOTL1, GRM8, H1-5, TRERF1, PRKD1, TUSC3, NT5C2, USP54, SGK1, ROR2, CSNK2B, TEAD1, BPNT1, SLC14A2, PI4KB, CNTNAP5, FAM149B1, PSME4, OSBPL8, CBFB, PGPEP1L, NCBP2L, ST18, POLN, LHPP, RPRD2, ADGRV1, EBF2, DCST1, STK24, FAM184A, DNAAF9, CCSER1, GUCY1A2, PHACTR2, ARID4A, RTN4, RFX1, TFAP2D, ILRUN, SIPA1L1, PLXDC2, SBK1, PTCRA, MAX, NCAM1, BLVRA, RUFY1, FILIP1L, SLC25A19, ARHGEF9, TFEB, EXOC6B, FOXK1, KIAA0586, TRIM14, KANSL1, RNF217, PIP5K1B, PPEF1, TMEM265, PDE4A, IRF9, KIAA2012, TPCN2, KMT2D, PTEN, LPCAT1, CELA3A, CERT1, NBPF1, ETV6, GLS, PLAGL1, ZNF251, KLC1, NINJ1, NAALADL2, SF3A3, LARGE1, CUX2, TRIM2, CDK8, LIX1L, ARHGAP17, ZNF217, GDI2, PKD1L1, ZMPSTE24, EEF1G, DDX24, ACER2, AMBRA1, ELP2, TCF7L2, SPATA16, FBXW11, ELL, LCN8, AFG2A, MICOS10-NBL1, TRPM7, TAFA1, GPR19, CEP112, COL6A6, ZNF451, TRAF2, FRMD3, ITGB1BP1, TRABD2B, CTNNA3, AGBL4, TACC2, LDLRAD3, GCSAML, ABLIM1, FRMD8, MBOAT2, PLEKHF2, LONP2, MAGI2, AK5, TFAP2B, GCC2, RABGAP1L, CTNNBIP1, UACA, LASP1, ACAA2, PLCB4, CBLB, TAF1B, CEP128, COL14A1, SLC22A17, SLC35A3, ZFR, CELF2, ITFG1, TOGARAM1, RASGEF1C, ACOXL, MAP1B, KCND3, FILIP1, APOOL, CD101, NPC1L1, PAX5, SPOCD1, SLC35F4, STUM, SPTB, ARHGEF6, EPHA6, PTPN14, SNRNP40, ABCC12, UTRN, MORC4, AHR, GFOD1, NET1, ATP8B1, SRCIN1, MTDH, ACRV1, CHEK1, RPS29, SDK1, E2F3, DENND5B, POLR1A, TCF12, NT5DC1, RHOJ, MTA3, ELF5, PALS1, CA12, SRSF4, RUNX1, SETD3, PGF, PLCB1, TTLL5, JARID2, TTC39A, ABTB2, CCDC148, CRACD, BMP5, ARHGAP26, GDF1, GPR55, DOK5, SLC6A17, CDH12, PREX1, PPIA, SGCZ, ADNP, NXN, EGFL8, RGS20, ABCC9, KCNH1, PPP1R3A, DYNC1LI1, CABLES1, GGT1, RB1, CFAP47, FEM1C, AMPD2, SUGCT, GPHN, PLEK2, DIP2C, IPO7, MFN1, TMEM248, FBXO34, BCL2L2-PABPN1, CTTN, NPHP4, HNRNPU, BAG4, RNPC3, PTPRT, IGSF3, NBEAL1, CYTH3, TOX, NDRG3, ALMS1, ZMAT4, ADGRB3, TOX3, SLC6A19, CD47, ITGAX, PTPRK, TBC1D31, PRPSAP1, GUCY2D, WNT5B, MALRD1, XDH, NUP210L, CRY1, CKAP4, ATP2A2, SON, PLEKHG4B, HK2, MMS22L, CA5A, GTF2I, AKAP6, FAT3, CALN1, WAPL, TMLHE, HHIP, HIRA, DLGAP1, FBXL7, TUBE1, TANK, IQCH, POU6F2, RAB11FIP1, MADD, SMIM14, RASAL2, FNDC3B, SKAP1, FBXO22, LRRC49, MGA, HCN1, TRAF6, NWD2, WDR70, C14orf39, JMJD1C, SLC2A9, KLK15, ADCY4, TEK, PSMD7, MELK, GSK3B, FOXP1, PANX2, NR2E3, TRAPPC8, ZFYVE9, PXMP2, KCNMA1, EML1, UBE2R2, STON2, CYTH1, RBPJ, ADK, ODAD2, CABCOCO1, PRKCB, KDM4C, BABAM2, VWA2, PRRG4, RFLNA, SLC8A3, NIN, DCLK2, EPS8, ANO1, FGF3, IQCJ-SCHIP1, RNF170, APP, AFF3, EXOC4, TIMM29, TAF12, CNTN4, RETREG1, EFCAB11, KCNK13, GRAMD4, PDE10A, CRYL1, TMEM170A, MGLL, GRK5, ACER3, LRP6, TRAPPC9, VAV2, RHBDF2, CHI3L2, MACF1, TESMIN, PARD3B, BAHCC1, LRFN2, SLC15A5, MED26, KIAA0319, UBE2D2, RBM15, IMPG1, CMTM3, CCDC88C, CAPRIN1, DHFR, RSPH10B, ATMIN, LRRC8A, ANAPC5, COG5, FUS, PFDN2, FBXL17, HPX, JAK2, NEK7, CSE1L, FOXN3, IQANK1, ABCC11, LRP1B, NEO1, ZDHHC14, GRAMD2A, TXLNA, RGS7, SAMM50, NASP, GRAMD2B, IGHMBP2, ELP4, JAZF1, PPP4R4, PTPRM, MCM2, LPP, DOK6, SASH1, CCND3, NSMCE1, EVA1A, TRAPPC10, CAMK4, MSN, NSD3, TAF2, PHF14, ACOX3, LYN, DNAH6, TSHR, TRPM3, EHBP1, TCOF1, BICC1, HS6ST3, TDRD12, PARD3, HLTF, RRM2B, PDZD2, MYO9A, STXBP5, PDE4B, PC, ALCAM, UNC79, ZNF708, ASIC2, MACROD2, CACNB1, ARHGEF28, PRRC2B, PSD3, YLPM1, ADAP2, LRIG2, BEND7, GALNTL6, SACK1B, KANK1, PARP10, GPLD1, KIF5A, ZRSR2, SLC13A3, PHGDH, RPH3AL, FGF2, KLF3, ATG2B, KCNB2, CREB5, PIP5K1A, PAPPA2, DEPDC5, FCN1, MYO1D, PRKDC, GCG, DNAH3, PCSK2, PRKCH, SERPINB11, EIF3H, EFNA5, MED6, CDH4, GMDS, MCMBP, MKLN1, RHEB, PRDM2, CAMK1D, PROM1, TMEM170B, ADAMTS3, GNG2, TCF4, TLE1, SCN8A, ATRNL1, NRG1, FAM220A, EGFL6, THSD4, NUBPL, ARID1A, SLC6A4, PKM, LHFPL2, PROX2, SHBG, ALK, DPYD, GRK7, KCNQ5, ADGRB1, KAZN, KCNK5, TBC1D7, RBFOX2, PRMT7, GLIPR1L1, SCYL1, MTMR2, EIF2B3, PRIM2, CD276, TOP1, KATNIP, SLC1A6, SFRP1, EMC7, CDH18, STUB1, FRMD4A, KIF6, BCL11B, DNAH14, SLC35F3, PPP1R2, STRN3, ZNF280D, RNASE11, UBXN11, TBC1D9B, CNNM4, ADAMTS2, AAGAB, PIGN, GTF3C2, RGS6, CDK18, LANCL2, SND1, RCN1, FRMD5, ZNF579, DPP10, MTCL2, SLC27A6, PLA2G4D, EYS, MAST2, LENG8, RNF169, ATAD2B, MFSD1, CNST, VPS13B, ZNF37A, KLHL29
Column: 13073_2025_1576_MOESM3_ESM.xlsx-BRASSCoding-GENE1

Genes (1181): TRIM14, ZSCAN12, INHBE, CNTN6, ARHGEF38, LRP6, ELL, PFDN2, PSMD14, AKAP13, TTC28, MYOCOS, CFAP53, PLCB4, MCC, TRDN, ADNP, ETS1, POU2AF1, ITGB1BP1, PPP2R3C, KANSL1, MAP3K5, COX7A2, PGF, ZNF516, TRIM44, UMPS, FBXO38, NPC1L1, SPC25, MLIP, MAP4, ATMIN, SPATA31F3, CLUH, PPP1R9A, PRDM15, CDH13, PDGFD, PLCB1, BAZ1A, PHACTR3, CCDC170, PRR14L, MMS22L, SSBP2, STRAP, STON2, PTCD3, FAM135B, ITFG1, STAC2, PIGN, ZNF707, SECISBP2, HEXA, OSBPL1A, KCNAB1, ATE1, DNAI2, SWAP70, GMDS, MYO1D, CNIH4, PARP6, CBX7, BPNT1, CIB4, BICRAL, PAGE4, RORB, TOP1MT, SEC23A, REC8, MPDZ, TAF1B, MICU1, REDIC1, PTPRT, RAD51B, VAMP7, ADK, USP49, DDX49, ESR1, SENP6, CDH9, TPX2, LCNL1, MAGI2, SPATC1L, SIM2, DPP6, JPH3, BPIFC, PCLO, LIPF, TXNRD2, BANP, RETREG1, NRXN3, NEDD4, HEG1, SRGAP2, ST14, TOX, MPP1, KCNB2, LYSMD4, LATS2, GPR37L1, IFTAP, GALNT13, CDH20, ANKRD46, CREB5, SCARF2, FYN, PTPN21, ACAT2, TMEM150B, HCN1, NKX1-2, UXS1, IGSF3, DMD, PTPRO, MX1, KIF13A, WNK3, FGGY, EVL, MAGT1, OR4N2, EPS15, CA12, TSHZ3, GRM5, GUCY1A2, FILIP1L, PTEN, TDRD9, UHMK1, SUPT6H, CKAP4, GJD4, FILIP1, ITIH5, HDAC9, UBR1, DTD1, NPTN, PARP10, CHEK1, SMYD3, SF3A3, PFKM, GLIPR1L1, CCDC82, SUGCT, ADAMTS9, HDHD3, KDM4B, MGLL, RSPRY1, GLIS2, SLC25A21, TCF12, CLYBL, C10orf90, CEP350, NDRG3, KCTD19, LPP, ODAD2, ENTREP2, TEC, CPNE8, ENDOV, TRPM3, MXRA7, ENTPD1, SEC24B, BRD4, KANK1, ANTXR1, AGBL4, STXBP1, RANBP17, TEAD1, ZNF268, PRKCB, SCYL1, TBCD, MORC4, EFCAB6, TMCC1, LILRB4, ANO1, ATP11C, GAB1, LRP5, TYMS, CABIN1, VANGL1, G6PD, IQCH, TACC2, DAO, SELL, MSRA, RIN3, FANK1, DCHS1, SDK1, TRIM27, PTPN22, RASGRP4, MTA3, LDLRAD4, PRMT8, NAALADL2, SORCS3, TMEM25, PPFIBP1, ZNF341, SFSWAP, RO60, PKN1, PDGFB, COPG2, SYT12, ZNRF2, ATAD2, PEX5L, OTOG, USP6NL, EFCAB11, FRMD5, PPP1R14C, ADAMTS19, MEF2A, EEF1G, RGS3, NRG1, BRDT, MYBPC1, NHLH1, ADARB1, NAA60, WWOX, SERPINB11, SCPEP1, ATP6V0A4, FUT8, FER, RIOX2, SIMC1, AREL1, OR5H14, EFCAB3, ADAM2, KCNC4, SLC43A2, POU6F2, ROCK2, SMG1, MED6, ASXL3, TTC17, PDE4A, HS3ST4, DYNLT1, ADAM9, TMEM204, ZNF536, S100PBP, PLEKHD1, PPP1R36, SON, TAFA2, TAOK3, ACTN3, APOLD1, ARIH1, AP1S2, ADAM12, INSYN1, GTF2I, CFAP47, DEPDC5, PIP5K1B, GALNT17, RIMS1, STX3, KCNH1, KAZN, PTK2, KATNIP, DOCK4, UBR5, TTF1, PDE2A, ZFHX4, PCDH15, SLC24A4, LCN10, GSKIP, PCNX1, TM9SF4, ANAPC1, RAB11FIP1, RERE, GCFC2, ZFR, ANXA5, KRABD5, NR2E3, ETV6, BANF2, FOXP1, AOAH, CPNE4, IL1R1, NAP1L4, INO80, ADCY3, DEPTOR, REM2, WDR89, MLANA, DSG4, ADARB2, IKZF3, TCERG1, PSMB4, HHIP, SCGB2B2, PAK4, C14orf39, CDH8, UBL3, UTRN, INPP4B, TEX14, MEMO1, PTGIS, DCC, AHNAK, HMGCS2, MDGA2, MORN3, PDZRN4, DRC2, ZNF407, SPATS1, GABRG1, YLPM1, LRRC49, CLVS1, PXDN, RGS6, PRKRIP1, GPANK1, TBC1D14, WWP2, ACRV1, GARIN4, ABHD12, FBXO47, RAC1, EBF2, CHCHD3, PRKAG2, ZMYND8, RGS7, TRIP11, SKAP1, USP54, CUX1, KLHL27, ACBD3, PLXDC2, GATAD2A, PRKAB2, SLC14A2, INA, ME3, PHF14, VPS41, TRAF3, PLCG2, CTTN, TRIP12, GRM8, PDE10A, PAX5, CCDC171, NSMCE1, KAT7, BCAS1, NEK11, AKAP7, EIF3H, PTPRM, SEMA3A, AFG2A, NOTCH2, KCNQ3, SLC26A8, PSEN1, PCDH9, BANK1, SETD3, PALS1, SAMD12, SF1, LIN52, STUM, ESRP1, NRG3, MTCP1, IRF6, STK24, PRSS36, DGLUCY, GPR19, TRMT1, PRR5L, DIP2C, KMT2C, KCNMB4, PLGRKT, DCAF5, STRN3, MADD, BRF1, FBXO3, KLF12, EIF3I, MEGF8, TBCCD1, GSG1L, CLMN, MSN, MAP2K2, GHRL, REC114, ATP11B, KCNH5, TSPAN1, SESTD1, IMMP2L, TRPM7, ARMC6, ZBTB35, RUNX1, FGF19, CAMK1D, GRK5, NIN, KIF4A, ZNF337, TMEM182, RTN4, SDR42E1, ELF5, CALN1, PRKCA, PRKG1, TCERG1L, EVC, TP53, FRMD3, MYH10, TESC, KAT6A, C10orf88, CFAP54, PLA2G4D, ATP8B3, SENP8, GXYLT2, KSR2, MACF1, DYNC1LI1, HMGB1, ARHGEF18, CHRM5, VRK1, AGO2, PKHD1, RFX1, WAPL, CELSR1, TTC8, LOXHD1, INPP4A, AK7, CTIF, SCAP, TTLL4, SRGAP1, MACROD2, DLG2, USH2A, FNDC3B, PARVB, PTPN14, RAD51C, FUS, PLA2G4F, FBN3, ZIM2, MAD1L1, TPRG1, ENDOU, VPS39, ZDHHC21, ACSM4, EPHA6, PRDM14, CPQ, GPC6, TTC39C, HCRTR2, SLC35F4, SNX29, HPRT1, ADGRE2, CCDC7, KIAA2012, NDUFAB1, KIAA0319, DENND6B, ABRAXAS2, LAMA4, KCNIP1, NFIB, SLC26A3, SPATA7, ELP4, NCALD, NOCT, CIB2, PFAS, CD28, PARD3, STPG2, CD109, RELCH, SIGLEC9, MAFG, OPCML, TIMM8B, ALMS1, SFMBT2, UBE2D2, MAPRE2, LRRC4C, XRRA1, BTBD9, SPAG16, TAF12, KCNN1, PPP4R4, ZNF708, DPP10, SIGLEC7, SCYL2, SANBR, FBLN5, CCDC85C, CNTN1, TAF4B, SLC1A2, CCDC57, EPB41L4B, NEO1, SCN4B, ROBO2, XRN2, OR7C1, STXBP5, ARHGEF6, XDH, CCND3, MBNL2, TXNIP, EDRF1, OSBPL8, RPUSD1, NALF2, HSPE1-MOB4, TRIM29, CNBD1, GPD2, ZNF528, ST7, ATG16L2, EFHC2, LINC02210-CRHR1, ZNF302, ELP2, PLAGL1, ZNF534, TEX36, PRKN, CRIM1, TAF2, IL17F, TMEM219, STAM2, SERINC1, TUSC3, LPCAT1, MEIG1, HCN4, FRMD4A, KCND3, IFI27, TRERF1, SCUBE1, OGA, MUC4, FAM3D, KDM2A, HGSNAT, ASH1L, GARRE1, ACOX3, MTCL2, IQCJ-SCHIP1, CBFA2T2, IQGAP1, TAGLN2, DAPK1, SERPINA5, ESR2, DNAH6, PIWIL3, FAM156A, MSRB3, MAX, AGPAT1, PPM1H, SPTB, USP13, ARHGAP21, CCND1, ABR, ZNF578, CFAP70, EHMT1, GCC2, TUBD1, TTBK2, RAB44, GDI2, B3GALT5, TRIQK, CSTF3, TMIGD3, FHIT, CELF6, SAMD4A, XRCC4, NDRG1, PRORP, BMP5, ACER3, UVRAG, TMLHE, MVB12B, LARGE1, RTN4IP1, TET1, MPP7, CCDC192, ATP7A, SNX4, KCTD20, ITGA6, KLC1, KCNU1, RAPGEFL1, APOOL, PCK2, BBS5, RNF24, CSMD1, HACL2, SLCO2B1, EDA, ARHGEF9, WNT7B, DIO2, NOC3L, PAPPA2, MGA, SMTN, ENTREP1, BMP6, RANGAP1, TACC1, SRSF4, JPH4, ACOXL, AAGAB, EYA2, ANKRD13C, RHPN2, FBXO22, DDX24, CSPP1, RIPK2, GPR107, CEP89, KIRREL3, PPP2R3A, TMC2, ANKRD9, NEK9, SYTL3, TAFA5, PARVG, TTC6, SPIN3, SPATA16, ITGB6, DCUN1D1, LEP, LSM12, PTPRN2, CEP128, COQ8A, ZNF532, PNPLA7, WDHD1, DNAJC25, JRKL, TOP1, ENPP1, ADGRL1, DNMT1, AUTS2, NOL4, RBFOX2, KIAA1328, CTBP2, FAM216A, NMBR, PIAS2, TRAF2, CNNM2, DNA2, RALY, OXR1, PARP12, STAT1, CDH17, TRAPPC6B, BOP1, CYP2S1, KCNMA1, BTBD2, COL4A6, MFN2, MICAL3, SHANK2, KCTD16, CLDN14, PITPNC1, LY6E, SPTAN1, DKK2, ZNF10, KCNK13, PRPSAP1, TMEM108, ACTG1, ADCY8, ITGA8, PHACTR2, FAT3, RNF10, GPBP1L1, RHOU, AFDN, CHST8, C1orf105, TEK, SSPN, PIAS1, USP15, HS6ST3, TTLL5, EPM2A, DISP3, WNT5B, ADAMTS3, UTP14A, POMK, MKNK2, FBN1, NDUFV2, ARHGAP17, EXOC4, SLC71A2, SLC7A6OS, LDLRAD3, JARID2, SH2D4B, YTHDF3, CCDC88C, TMEM260, NSMCE2, SLC9C2, GUCY2D, TMEM170A, DLST, TENM4, TSC22D1, NOL4L, BCL11B, SPAG17, RPS6KA5, DZIP3, ZBTB7C, SMAD2, ATP8B4, RBFOX1, GPRC5B, LRFN2, TBC1D9B, GPT2, PHKG2, MELK, SLC8A3, DCAF4, AHNAK2, LIN9, CTNNA3, CASK, OTOF, CECR2, CNTNAP5, CAPN11, SLC27A6, PTPRK, ADPGK, GRAMD2A, ADGRB1, NF1, SH3GLB2, LPIN2, NSMCE4A, PSD3, NCKAP5, TBC1D1, RYR3, SCNN1B, PLEC, ZNF813, HSF1, NT5C2, CD58, KMT5B, ATF7, EML1, IQANK1, PGLYRP2, ISL2, MDFIC2, RB1, TUBE1, ASTN2, HEATR4, ALKBH1, GRHL2, MYH9, VPS13B, C8orf76, TENM3, WDR70, FTO, THSD4, CACNB4, GRIP1, PLEKHG4, FARP1, DHX16, EXOC3L4, CD163L1, SPTLC2, PREX1, GAK, CMTM3, CYRIB, FAM149A, SUFU, KAT8, ADGRB3, RIT2, DMAC2L, KLHL29, ACACA, KHDRBS2, LTBP3, PCSK2, CELA3A, CELF2, LIMCH1, RHOJ, DPYSL5, RASGEF1C, FERMT1, NEDD4L, BABAM2, AMY2B, TDRD12, EYS, ZMAT4, PPP1R13B, VTI1B, DNAH14, PRKCH, F8, NBEA, LTBP1, ESRRB, ZNF519, PKM, TP53BP2, DKC1, DYNC1H1, POLN, MYO9A, CDNF, PRKDC, AGO3, CARMIL1, PPP1R3A, CANX, CENPC, NFIA, TMPRSS2, SGK1, AQP6, DHRS7B, ARHGEF28, C8orf82, LHX3, DTNA, CUL2, SPIRE1, MRPL24, SLC7A14, VCAM1, REEP3, IWS1, PDZD2, GSDMC, ACAA2, UPP2, PSD, PKIB, CRYL1, GLI3, CD47, NPAS2, SGCZ, ARID1B, DUOX2, TMEM61, HTATSF1, ITGAL, DNAH3, IL1RAPL2, KMT2A, ZMIZ1, DNAL1, TBC1D22A, EXTL1, NXN, DNAAF10, TERB2, AMZ1, POU2AF2, NHSL1, ABCC11, ZBTB20, ZRANB1, MARK1, SHB, PTPRG, MED26, TCF4, ANO2, L3MBTL4, PELI2, CRHR2, YJU2B, DAGLB, SAMD4B, CEP164, CEP170B, UNC79, MAP4K5, CSE1L, SS18L1, CEP112, PODXL2, H2AC6, AVEN, MBOAT2, TSHR, SASH1, CBFB, ZNF146, GALNT9, UMAD1, RYR2, EHF, TPPP, PRPF38A, TOB2, HUWE1, RPRD2, SLC2A5, CABCOCO1, CAT, ZFYVE21, CSMD3, ZNF365, AFAP1, CNTN4, NARS2, UACA, CDH4, CBLB, COX10, AP3M1, TOGARAM1, MFN1, BTBD16, MREG, SYNE1, PPP2R5C, EMSY, ITPK1, ELF1, GAREM1, APP, GPR132, CA10, PLCH1, FRS3, ARID2, ALK, NPHP4, EXOC6B, PDE4B, NUMB, TCHH, CFAP92, FARSA, COA8, ACVR1B, CD276, IL1RAPL1, COL4A1, GALNT11, ZNF263, GAL, CNTNAP2, GDPD4, NWD1, PPM1L, COL14A1, DEK, TRPS1, TEX13D, DUSP15, PURG, BICC1, CUBN, TSPEAR, PNKD, RASGRF2, FOXN3, COL21A1, ADGRL3, NPM1, ADAMTS17, SULF1, PPP2R1B, PTOV1, NETO1, AMBRA1, VEPH1, ARFGEF3, EEF1AKMT2, JUND, PRRC2B, NKAIN2, ZC3H7B, ADAM18, RBM47, XPOT, DST, PARD3B, RFX5, AKAP6, ADAMTSL1, LRP1B, SCNN1D, PRKCD, ANKRD30A, TRAPPC9, CFDP1, BIRC3, ZNF208, HECTD1, ELOVL5, SETD5, FAM20C, KIAA1671, TRAPPC10, BLNK, DLGAP1, CDKAL1, KCNIP4, ITGA5, PXMP2, NAP1L1, OTUB2, CASKIN1, RHBDF2, SLC6A4, SNX13, MARK3, FBXO34, ARID4A, KATNBL1, PTPRD, GPCPD1, PTPN1, ROR2, FBXW7, JAK2, PSME4, ATRNL1, PROC, STIM1, TRIM7, LHX4, IKBKG, CHRNA7, SNRNP200, PLA2G4E, KALRN, SLC25A19, SRCIN1, CTNND2, QSOX1, RIMS2, CPT1A, ACP7, KCNQ1, IGSF11, ATG2B, DCAF6, BMPR2, RP9, SNTB2, COG1, CSGALNACT1, JAZF1, DENND10
Column: 13073_2025_1576_MOESM3_ESM.xlsx-BRASSCoding-GENE2

Genes (7): RB1, FANCG, PRDM2, PTEN, MAX, SHBG, LRP1B
Column: 13073_2025_1576_MOESM3_ESM.xlsx-BRASSDrivers-GENE1

Genes (5): EXTL1, TP53, MAX, FANCG, LRP1B
Column: 13073_2025_1576_MOESM3_ESM.xlsx-BRASSDrivers-GENE2

Paper: PMC12667147 (part 2 of 6)
